Gene lists read by software from the paper's tables and supplementary files (Rummagene). Names were converted to human gene symbols, whatever the organism studied; row order is not kept.

Genes (940): ABCB7, ABCC1, ABHD17C, ABRAXAS1, ACAT2, ACTRT2, ACY1, ADAM15, ADAM8, ADARB1, ADD2, ADD3, ADGRG2, ADGRG6, ADM, AFMID, AGER, AGPAT3, AGPAT5, AHDC1, ALCAM, ALDH16A1, ALDH4A1, ALG5, ALG8, ALPK1, ALX4, AMACR, ANK1, ANKRD16, ANKRD26, ANKRD37, ANKS1B, ANO6, APC2, APCDD1, APLP1, AQP12B, AQP3, ARHGAP36, ARHGAP8, ARHGEF16, ARID3A, ARID4A, ARMC7, ARMC9, ARMH3, ARNT2, ARPP19, ARSA, ASB14, ASL, ASMT, ASPHD2, ASS1, ATAD3A, ATOX1, ATP12A, ATP5F1E, ATP6V0D2, ATP8B3, ATPAF1, ATRIP, ATXN2L, ATXN3, B3GAT1, BACE1, BAIAP2, BARX1, BASP1, BBIP1, BBS10, BBS7, BCAP31, BCAS2, BCAT1, BEND7, BICD2, BIN1, BIRC5, BLCAP, BLTP3B, BMP10, BOD1L2, BTBD19, BTN2A2, C10orf105, C12orf75, C16orf46, C16orf82, C19orf38, C19orf47, C1QTNF12, C1orf94, C20orf96, C22orf15, C22orf23, C2CD4D, C2CD5, C2orf72, C4BPB, C6orf136, CA7, CACNA1G, CACNG4, CALHM6, CAMK2B, CAPN3, CAPS, CARD14, CASP8, CASP8AP2, CCDC122, CCDC137, CCDC157, CCDC39, CCDC42, CCDC85A, CCDC91, CCL7, CCN4, CCN5, CCNF, CCR10, CCZ1B, CD14, CD151, CD1E, CD274, CD36, CD46, CD55, CD79B, CDC42BPG, CDC42EP1, CDC42EP3, CDCA3, CDH13, CDH23, CDIN1, CDK2AP1, CDKN2D, CDNF, CDO1, CEACAM5, CEP89, CER1, CERKL, CES3, CETN2, CETN3, CFAP418, CFAP90, CFAP96, CHID1, CHMP5, CHRNA3, CHST11, CHST5, CIDEA, CIMIP1, CKAP2L, CKM, CLCA2, CLEC2D, CLP1, CLTCL1, CMKLR2, CMPK1, CMTM1, CMTM5, CMYA5, CNRIP1, CNTN4, COA6, COL2A1, COL4A6, COMMD8, COMMD9, COP1, COPS2, COPS7B, COPS9, CPA5, CPEB2, CPEB4, CPNE8, CPSF7, CR1, CREBRF, CRELD1, CRHR1, CRIP1, CRIPT, CRISP1, CRYL1, CRYM, CSMD2, CSMD3, CTHRC1, CTSK, CXCL12, CXXC4, CYP4F11, CYTH1, DACT2, DARS2, DCTN1, DDR1, DDX11, DDX41, DEF8, DENND10, DENR, DEPDC5, DLGAP4, DMAC2, DMD, DMKN, DNAI1, DNAJC18, DNAJC21, DNAJC22, DNAJC30, DNM1, DPF1, DRC7, DSN1, DSP, DUSP19, DUSP8, DYNLT1, DZIP3, ECSIT, EDA, EDN1, EGFLAM, EIF2B5, EIF4ENIF1, ELAC1, ELAPOR2, ELFN2, ELN, ELOB, EMP2, ENG, ENKD1, ENTR1, EPHB2, ERAS, ERBIN, ERG, ETFA, ETS2, EVX2, EXOC6, EYA1, EYA4, F2RL1, F7, FADS3, FAM117B, FAM153A, FAM162A, FAM180A, FAM50B, FARSB, FBRSL1, FBXO24, FBXW4, FERMT3, FGF16, FH, FLRT1, FMNL1, FMO5, FNDC8, FOXA1, FOXC2, FOXD3, FOXD4, FOXN4, FRMD3, FSAF1, FSCN2, FSD1, FUCA1, FZD1, GABBR1, GADL1, GAGE2D, GAL3ST1, GALM, GARIN2, GATA6, GCOM1, GDA, GDF6, GDPD3, GGT5, GIN1, GINS3, GJD3, GLI1, GLRB, GMFG, GNAI1, GNAO1, GNAS, GNG4, GOLGA6A, GP2, GPER1, GPNMB, GPR156, GPR87, GPR88, GPSM1, GRAMD1C, GRAMD2B, GRB14, GRHL3, GRIK2, GRM5, GSDMB, GSTA4, GSTO2, GUK1, GULP1, H3C15, HAP1, HCK, HCST, HDAC11, HEMK2, HEPACAM2, HEY2, HHEX, HIPK3, HIVEP3, HLA-DQB2, HMGB1, HMGB2, HMGB3, HMGCL, HMGCLL1, HMGN3, HOXA13, HOXB8, HOXD13, HOXD8, HRC, HS6ST3, HSD11B1L, HSF4, HSPA8, HYAL1, HYKK, ICAM4, IFIT2, IFNAR1, IFNLR1, IFT22, IFT38, IFT56, IGFBPL1, IGFL2, IGFL3, IL17RE, IL26, IL33R, IL9R, IMPA1, ING4, IQSEC3, IRX6, ISCA2, ITGB1BP2, ITGB3BP, IYD, JMJD7-PLA2G4B, JUP, KCND1, KCNIP2, KCNIP4, KCNJ10, KCNJ14, KCNJ2, KCNK10, KCNK3, KCNK6, KCNK9, KCNS3, KCTD7, KDM7A, KDM8, KHNYN, KIAA0040, KIAA0319, KIAA0319L, KIAA1671, KIF20A, KLF14, KLHL24, KLHL4, KLK2, KRT20, KRT31, KRT33A, KRT4, KRT76, KRTAP10-3, KRTAP19-7, KRTAP2-4, KRTAP21-1, KRTAP4-1, KRTAP4-2, KRTAP5-10, KY, KYNU, LAMTOR4, LANCL3, LARP6, LCE3A, LCNL1, LGALS14, LGR5, LHX6, LILRB1, LIMCH1, LIMS1, LIN28A, LIN9, LINGO3, LIPH, LITAF, LMF2, LMLN, LMTK2, LOXL3, LPAR2, LRIF1, LRPAP1, LRRC19, LRRC24, LRRC43, LRRC46, LRRC55, LRRD1, LRRIQ4, LRRTM1, LRRTM3, LRSAM1, LSM3, LSS, LST1, LTF, LY6K, LYPD1, LYPD6, LYRM7, LZIC, MAB21L4, MAFB, MALL, MAMSTR, MAP1LC3C, MAPDA, MAPK3, MAPK8IP3, MAPKBP1, MAPRE2, MARVELD2, MARVELD3, MAST4, MATK, MBD3, MCF2L, MCM4, MED29, MED30, MEPCE, METTL22, METTL26, MGARP, MGAT4B, MICB, MICU2, MID1, MINDY1, MIP, MIS18A, MLF2, MLH3, MNS1, MNX1, MOGAT2, MPG, MROH1, MRPL38, MRPL48, MRPS14, MRPS23, MRPS28, MSH2, MTUS1, MUC13, MUS81, MUSTN1, MXI1, MYADM, MYBPC1, MYBPHL, MYCL, MYH11, MYO5A, MYOCD, MZT2B, NAAA, NANOS3, NAPB, NAPRT, NCAM1, NCF2, NCKAP5, NDOR1, NDUFAF3, NDUFS6, NEIL2, NELFCD, NEUROG3, NFIA, NGB, NGLY1, NKX2-5, NME3, NOC4L, NOS3, NOSTRIN, NOVA2, NPAS1, NPFFR1, NR1D2, NR1H2, NR2F2, NRG2, NRK, NRROS, NT5C3A, NTN1, NTRK1, NTRK3, NUDT10, NUDT16, NUGGC, NUP214, NVL, NXPE4, NXPH3, OLA1, OR2A1, OR2C3, OR2L13, OR2T6, OR2Z1, OR51B6, OR5A2, OR5AK2, OR5K1, OR9Q1, OVCA2, PAK3, PALB2, PAQR5, PARK7, PARL, PCDHGB6, PCLO, PCOLCE2, PDE3B, PDE4B, PDE9A, PDGFB, PDGFRL, PDIA2, PDK2, PDLIM4, PDSS1, PDZK1IP1, PEX2, PFDN5, PGLYRP2, PGM2L1, PHACTR2, PHACTR3, PHAX, PHETA1, PHKG2, PHLDA3, PHLDB2, PI16, PIGF, PIGH, PIK3R2, PIK3R4, PINLYP, PIP4P2, PIP5K1B, PKDCC, PKN1, PLCH2, PLEKHG1, PLN, PLPP2, PLPPR2, PLXDC1, PM20D2, PNKP, PNPLA1, POC1A, POLR1D, POSTN, POU3F2, PPARGC1B, PPHLN1, PPIL3, PPP1R1C, PPP1R3F, PPP1R3G, PPP2R5C, PPT2, PRAMEF17, PRAMEF7, PRDM10, PRMT3, PRMT7, PRR15, PRR23B, PRRT4, PRSS35, PRSS54, PRSS57, PRX, PSD3, PSEN2, PSG2, PSG3, PSG5, PSIP1, PSMA5, PSORS1C2, PTCRA, PTF1A, PTGDR2, PTPN18, PTPN20, PTPN5, PTX3, PUF60, PXMP4, PYGO1, QNG1, QRFP, RAB1B, RAB3IL1, RAB43, RABL2B, RAD21, RAET1E, RAI14, RAI2, RALGPS1, RAMP1, RAP1GDS1, RAPGEF3, RASA1, RASAL3, RASIP1, RBBP5, RBFOX2, RBM15B, RBM8A, RBMS3, RBP1, RCC1, RCOR3, REC114, REG3A, REN, REX1BD, RFTN2, RHBG, RHCE, RHD, RHOBTB3, RHPN1, RLIG1, RMI2, RNASEH2B, RNF141, RNF166, RNF170, RNF19A, RNF212, RNF32, RNF39, ROBO3, RPE, RPGRIP1L, RPL3, RPL31, RPL7A, RPP30, RPS10, RRAS2, RUNDC3A, SAMD11, SAMD15, SAMD9, SAP30BP, SCAND3, SCARB1, SCN4A, SCN4B, SCRN1, SCUBE3, SELENOP, SEMA4C, SEMA6D, SEPTIN8, SERPINB6, SH2D2A, SH3BP2, SHF, SHFL, SHISA4, SHOX2, SIGLEC10, SIRAL2, SIRT2, SIRT5, SLC16A3, SLC16A4, SLC22A24, SLC22A5, SLC25A10, SLC25A21, SLC2A11, SLC4A5, SLC5A5, SLC66A1, SLC6A16, SLC6A18, SLC75A1, SLC7A8, SMARCA1, SMARCB1, SMIM8, SMR3B, SMYD2, SNAP47, SNAPC1, SNIP1, SNURF, SNX2, SNX6, SOCS5, SOD3, SOX21, SOX30, SOX7, SPAG11B, SPAG6, SPAM1, SPANXC, SPATA31A1, SPATS1, SPECC1, SPI1, SPRN, SRP72, SSBP4, SSH3, SSR4, SSTR1, STAMBPL1, STPG2, STRIP2, STX11, SUMO1, SUV39H1, SWT1, SYBU, SYCE2, SYT15, TAOK2, TAS2R31, TATDN3, TBC1D30, TBC1D32, TBC1D7, TBC1D8B, TCF15, TCF23, TCTN1, TDRD9, TEAD2, TECTB, TEK, TENT5B, TERB2, TESC, TFF1, THEM4, THSD1, TIGD6, TIMM10B, TIMM9, TIPIN, TJAP1, TMC4, TMCO6, TMED5, TMEM11, TMEM134, TMEM14A, TMEM150C, TMEM17, TMEM178A, TMEM201, TMEM218, TMEM230, TMEM235, TMEM237, TMEM52B, TMEM53, TMEM95, TMOD2, TMPPE, TMPRSS3, TNFRSF11B, TNFRSF18, TNFRSF1B, TNFRSF25, TNIP2, TOR4A, TOX2, TPCN2, TPD52, TPD52L1, TRAF1, TRAK1, TRAPPC13, TRAPPC2L, TRIM25, TRIM45, TRIML2, TRMT10B, TRPC4, TRPT1, TRPV2, TSHR, TSKS, TSLP, TSPAN4, TSPAN8, TSSC4, TSTD1, TTC22, TTC39B, TYR, UBE2QL1, UBFD1, UBL4A, UBLCP1, UCMA, UCN3, UNK, UNKL, UTP23, UTS2R, UTY, VAMP1, VANGL1, VAT1L, VAV1, VCAM1, VCF1, VEPH1, VMO1, VPS13B, VPS16, VWA1, VWA3A, VWC2, WARS2, WASF1, WDR93, WFDC10B, WSCD2, XAGE1A, XAGE2, XKR4, XPA, YARS2, YIF1B, YTHDC2, ZBTB1, ZBTB33, ZCCHC3, ZEB1, ZFP3, ZFP82, ZFYVE28, ZMYM1, ZMYND8, ZNF200, ZNF284, ZNF341, ZNF419, ZNF429, ZNF469, ZNF497, ZNF510, ZNF518B, ZNF528, ZNF584, ZNF589, ZNF594, ZNF595, ZNF596, ZNF669, ZNF691, ZNF746, ZNF786, ZNF8, ZNF837, ZNF846, ZNG1A, ZNG1F
Column: mmc1.xlsx-Sheet1-Unnamed_8
Caption: Supplementary Table 1

Paper: PMC6008259
